Source: Rummagene, which extracts columns of genes from supplementary tables. Genes are given as human symbols even where the study used another organism, and not in the table's order.

Genes (335): ADA ADAM23 ADGRE2 AGER AGRN AGRP ALDH3A1 AMBN AMN ANGPT1 ANGPTL2 ANGPTL4 ANXA11 ARHGEF12 ATP5IF1 AXIN1 B4GALT1 BACH1 BANK1 BCL2L11 BCR BID BSG BTN2A1 BTN3A2 C1QA CASP2 CCL11 CCL13 CCL17 CCL20 CCL21 CCL22 CCL23 CCL24 CCL25 CCL26 CCL28 CCL3 CCL4 CCL7 CCN2 CD160 CD200 CD200R1 CD22 CD244 CD276 CD4 CD40 CD40LG CD48 CD58 CD6 CD70 CD79B CD83 CD84 CDON CDSN CEACAM21 CHRDL1 CKAP4 CLEC4A CLEC4C CLEC4D CLEC4G CLEC7A CLIP2 CLSTN2 CNTNAP2 COL9A1 COLEC12 CRELD2 CRHBP CRIM1 CRKL CRLF1 CSF1 CSF3 CST7 CTRC CTSC CTSO CXADR CXCL1 CXCL10 CXCL12 CXCL17 CXCL3 CXCL6 CXCL8 CXCL9 DAG1 DAPP1 DBNL DECR1 DFFA DNAJA2 DNER DNPH1 DPP10 EDAR EGF EGLN1 EIF4G1 ENAH ENPP5 ENPP7 EPCAM EPHA1 EPO ERBB3 ESM1 F2R FABP1 FABP9 FASLG FCAR FCRL2 FCRL3 FCRL6 FGF19 FGF5 FIS1 FLT3LG FOXO1 FST FSTL3 FXYD5 GAL GALNT3 GBP2 GLOD4 GMPR GOPC GZMA GZMB HCLS1 HEXIM1 HGF HLA-DRA HLA-E HPCAL1 HSD11B1 HSPA1A ICA1 ICAM4 IDS IFNG IFNGR1 IFNLR1 IKBKG IL10 IL10RA IL10RB IL12B IL12RB1 IL15 IL15RA IL16 IL17A IL17C IL17D IL17F IL17RB IL18 IL18R1 IL1B IL1R2 IL1RN IL20RA IL22RA1 IL32 IL33 IL36R IL3RA IL4R IL5RA IL6 IL7 IRAK1 IRAK4 ISM1 ITGA11 ITGB6 ITM2A JCHAIN JUN KLRB1 KLRD1 KRT19 KYNU LAIR1 LAMA4 LAMP3 LAP3 LAT LGALS4 LGALS9 LGMN LHPP LIFR LILRB4 LRRN1 LSP1 LTA LTBR LY6D LY75 LY9 MANF MAP2K6 MAPK9 MATN2 MEGF10 MEPE MERTK METAP1D MGLL MGMT MILR1 MLN MMP1 MMP10 MPIG6B MVK MZB1 NBN NCF2 NCK2 NCR1 NELL2 NFASC NFATC1 NFATC3 NME3 NPPC NRTN NT5C3A NTF3 NUB1 NUDC OMD OSCAR OSM PAPPA PARP1 PCDH1 PDGFB PDLIM7 PGF PIK3AP1 PKLR PLA2G4A PLAUR PLXNA4 PNLIPRP2 PNPT1 PON3 PPP1R9B PRDX3 PRDX5 PREB PRELP PRKAB1 PROK1 PRSS8 PSIP1 PSMG3 PSPN PTH1R PTPN6 PTPRM PTX3 RAB6A RABGAP1L REG4 ROBO1 SAMD9L SCG3 SCGB1A1 SCGB3A2 SCGN SCRN1 SELPLG SERPINB8 SH2D1A SHMT1 SIGLEC1 SIGLEC10 SIRPB1 SIT1 SKAP2 SLAMF1 SLAMF7 SLC39A5 SMOC2 SMPDL3A SPINK4 SPINT2 SPON1 SPRY2 SRPK2 STX8 SULT2A1 TANK TBC1D5 TFF2 TGFA TGFB1 TIMP3 TLR3 TNF TNFRSF11A TNFRSF11B TNFRSF13B TNFRSF13C TNFRSF14 TNFRSF4 TNFSF10 TNFSF11 TNFSF12 TNFSF13 TPP1 TPSAB1 TRAF2 TREM2 TRIM21 TRIM5 VEGFA VEGFD WFIKKN2 WNT9A YTHDF3
Column: pntd.0011041.s001.docx-0-Assay
Caption: **S1 Fig**  List of the differentially expressed proteins (DEPs).(DOCX)  Click here for additional data file

Genes (37): ADA ADGRE2 BACH1 BCR C1QA CCL20 CCL3 CCL4 CD244 CD276 CD79B CLEC4A CRELD2 CXCL10 CXCL8 EPHA1 FCRL2 FOXO1 GALNT3 GZMA GZMB HSPA1A IFNG IKBKG IL10 IL10RA IL15 IL15RA IL17C IL18 IL1R2 IL1RN KLRD1 LAMP3 NCR1 SERPINB8 TRAF2
Column: pntd.0011041.s012.docx-0-Protein; pntd.0011041.s002.docx-0-Protein
Caption: Submitted filename: Point to Point Response.docx  Click here for additional data file

Genes (26): IL32 IL4R KYNU LAMP3 LAP3 LGALS9 LILRB4 LRRN1 LY9 MZB1 NBN NELL2 PIK3AP1 PLAUR PNPT1 SAMD9L SH2D1A SIGLEC1 SIGLEC10 SLAMF7 SMPDL3A TNF TNFSF10 TRIM21 TRIM5 VEGFA
Column: pntd.0011041.s012.docx-0-Protein_1; pntd.0011041.s002.docx-0-Protein_1
Caption: Submitted filename: Point to Point Response.docx  Click here for additional data file

Paper: PMC9838874
